Gene lists read by software from the paper's tables and supplementary files (Rummagene). Names were converted to human gene symbols, whatever the organism studied; row order is not kept.

Genes (54): KIR2DL1, CD19, HLA-DQB1, STAT6, ITGAX, LAG3, CD8B, TBX21, GATA3, CD1C, IFNG, HLA-DPB1, CD68, GZMB, CD3D, PTGS2, CCL2, KIR3DL1, IL10, KIR2DS4, STAT3, CCR8, CD2, CD79A, BCL6, MS4A4A, NOS2, STAT1, CSF1R, IL21, STAT5A, KIR2DL4, KIR2DL3, HAVCR2, KIR3DL2, IL13, TNF, CD86, NRP1, VSIG4, CCR7, KIR3DL3, IRF5, STAT5B, PDCD1, CD8A, CTLA4, CEACAM8, IL17A, STAT4, HLA-DPA1, HLA-DRA, ITGAM, FOXP3
Column: fcimb-12-1025900.nxml--Gene_markers
Caption: was significantly correlated with the infiltration levels of 49 immune cell markers in HCC (**Table 3**)  Correlation analysis between PKIA and immune infiltration biomarkers in HCCp valueCD8ACD8BCD3DCD2CD19CD79ACD86CSF1RCCL2CD68IL10NOS2IRF5PTGS2VSIG4MS4A4ACEACAM8ITGAMCCR7KIR2DL1KIR2DL3KIR2DL4KIR3DL1KIR3DL2KIR3DL3KIR2DS4HLA-DPB1HLA-DQB1HLA-DRAHLA-DPA1CD1CNRP1ITGAXTBX21STAT4STAT1IFNGTNFGATA3STAT6STAT5AIL13BCL6IL21STAT3IL17AFOXP3CCR8STAT5BPDCD1CTLA4LAG3HAVCR2GZMB

Paper: PMC9530265
